Paper: PMC8575317
Gene lists read by software from the paper's tables and supplementary files (Rummagene). Names were converted to human gene symbols, whatever the organism studied; row order is not kept.

Column: pntd.0009899.s009.xlsx-S3_Table-Unnamed_3
Caption: of proteins enriched 1.5-fold or more with RBP23 in comparison to the negative control (**S3 Table**)  Full set of protein partners specifically co-precipitated with the HA-tagged RBP23.(XLSX)  Click here for additional data file
Genes (79): EIF3H, RPL32, RPLP0, RPS13, GSX1, RPL19, RPS25, EIF5, RPS6, TOP3A, PABPC3, RPS11, BTF3, DNM1, PAN3, RPS24, RPL38, EIF3B, STRAP, RPS17, EIF3I, EIF3A, EIF3K, RPLP1, EIF3L, RPSA, RPS20, RPL5, RPL23, RPS5, EIF3G, RPS7, DKC1, RPS16, RPS18, HSPD1, EIF3E, EIF4E, MDH2, CPSF3, RPL13, RPL24, RPL11, RPS14, CNOT9, RPS15A, EIF3F, RPL17, EIF3C, RPL14, RPL31, CRABP2, EIF3D, PABPC1, RPS26, EIF4G3, RPL6, PABPN1, HSPA1A, RPL27, RPL34, RPL15, RPL28, RPS10, H2BC21, RPL30, RPL26, RPS9, RPS23, RPL36, RPS4X, EIF4E3, RPS8, RPLP2, CPSF1, SH3PXD2B, RPL18, RPL3, RPL36A
